Paper: PMC8167893
Source: Rummagene, which extracts columns of genes from supplementary tables. Genes are given as human symbols even where the study used another organism, and not in the table's order.

Column: fmed-08-675363.nxml--Gene_symbol
Caption: Kit (no. RR820A; TaKaRa, Japan). The sequences of the primer pairs are shown in **Table 1**  Primer sequences for q-PCRβ-actinmPGES-1mPGES-2cPGESIL-18NLRP3Caspase-1
Genes (5): PTGES3, IL18, PTGES2, PTGES, NLRP3
